Source: Rummagene, which extracts columns of genes from supplementary tables. Genes are given as human symbols even where the study used another organism, and not in the table's order.

Genes (1269): A2M, AAAS, AAK1, ABCC4, ABCF1, ABI1, ABL1, ABLIM1, ABLIM3, ACAP2, ACIN1, ACLY, ACSS2, ACTB, ACTR10, ADAM10, ADAM9, ADCY6, ADD1, ADD2, ADD3, ADGRG3, ADRA2A, AFAP1, AFDN, AGFG1, AGTRAP, AHCTF1, AHNAK, AHSG, AIF1, AK1, AKAP13, AKAP17A, AKAP19, ALAD, ALPL, AMBP, AMPD2, ANK1, ANKIB1, ANKLE2, ANKRD13D, ANKRD54, ANKS1A, ANP32A, ANP32B, ANP32E, ANXA1, AP2A1, AP3B1, AP3D1, APBB1IP, APEH, APIP, APLP2, APOA2, APOB, APOBR, APOL1, APRT, AQP1, ARAF, ARAP1, ARAP2, ARAP3, ARFGAP1, ARFGEF1, ARFGEF2, ARHGAP1, ARHGAP15, ARHGAP17, ARHGAP18, ARHGAP21, ARHGAP25, ARHGAP27, ARHGAP30, ARHGAP32, ARHGAP35, ARHGAP45, ARHGAP6, ARHGAP9, ARHGDIA, ARHGEF12, ARHGEF18, ARHGEF2, ARHGEF6, ARID1A, ARID3A, ARID4A, ARK2N, ARRB1, ASAP1, ASAP2, ASF1A, ATF7IP, ATG9A, ATL1, ATP1A1, ATP2A2, ATP2B1, ATP2B4, ATP5IF1, ATP7A, ATP8A1, ATRX, ATXN2, ATXN2L, AZGP1, BABAM1, BACH1, BAG6, BANK1, BASP1, BAZ1B, BCCIP, BCKDHA, BCL2L13, BCL6, BCLAF1, BET1, BET1L, BICD2, BIN1, BIN2, BIRC6, BLTP1, BLVRB, BNIP3L, BORCS6, BPGM, BPTF, BRD3, BRD4, BRD9, BTK, BTN2A2, C16orf54, C1orf116, C1orf162, C1orf198, C1orf52, C1orf56, C2CD2L, C2CD5, C3, C4B, C5AR1, C9, CA3, CAAP1, CALD1, CALM1, CALR, CALU, CANX, CAP1, CARD9, CARHSP1, CASC3, CASP3, CASS4, CAST, CAVIN2, CBL, CBX3, CC2D2A, CCDC25, CCDC43, CCDC6, CCDC88A, CCDC88B, CCM2, CCNY, CCNYL1, CCR1, CCS, CCT4, CD200R1, CD226, CD244, CD247, CD2BP2, CD300A, CD33, CD3D, CD3E, CD3G, CD44, CD7, CD79A, CD84, CD93, CD99, CDC26, CDC42EP4, CDK11A, CDK12, CDK13, CDK17, CDKN1B, CDS2, CDV3, CEP131, CEP170, CEP43, CERS2, CETN2, CFL1, CHAMP1, CHD4, CHD8, CHGA, CHMP2A, CHMP3, CHMP4B, CHMP7, CIRBP, CIRSR, CLASP1, CLASP2, CLDN3, CLDN5, CLEC2L, CLINT1, CLIP1, CLIP2, CLNS1A, CLTC, CMTM4, CNKSR3, CNN2, CNOT12, CNOT4, CNST, COPB2, COTL1, CPEB4, CRACD, CRACR2A, CREB1, CRKL, CRLF3, CRTC1, CRTC3, CSF2RB, CSRP1, CTDP1, CTDSPL, CTIF, CTNND1, CTPS1, CTTN, CUX1, CXorf38, CYBA, CYLD, DAB2, DAG1, DAPP1, DARS1, DBI, DBN1, DBNL, DCAF6, DCAF8, DCK, DCTN2, DDHD2, DDI2, DDX3X, DEF6, DEK, DENND1A, DENND1C, DENND2C, DENND4A, DENND4C, DENR, DFFA, DGKG, DHX29, DHX8, DIDO1, DKC1, DMTN, DMXL1, DNAH3, DNAJC1, DNAJC21, DNAJC9, DNM1L, DNM3, DNPEP, DNPH1, DOCK10, DOCK11, DOCK2, DOCK5, DOCK8, DOK1, DOK2, DOK3, DPF2, DPYSL2, DTD1, DYNC1I1, DYNC1LI1, DYNLL1, DYRK1A, ECM2, EDC4, EEF1B2, EEF1D, EEF2, EEPD1, EFNB1, EHBP1L1, EIF2A, EIF2AK1, EIF2S2, EIF3B, EIF3CL, EIF3G, EIF3J, EIF3L, EIF4A2, EIF4B, EIF4EBP1, EIF4EBP2, EIF4ENIF1, EIF4G1, EIF4G2, EIF4G3, EIF4H, EIF5B, ELF4, EMB, EMD, EML3, ENO1, ENSA, EP300, EPB41, EPB41L3, EPB42, EPN1, EPS15, EPS15L1, ERBIN, ERC1, ERCC5, ERICH1, ERMAP, ERP44, ESAM, ESD, ESYT2, EVI2B, EVL, EXOC3L4, F11R, F5, FAM117A, FAM234A, FAM76B, FBXO4, FBXO42, FCER1G, FCGR2A, FCHO2, FER, FERMT3, FES, FETUB, FGA, FGD2, FGD3, FGG, FGR, FHIT, FHL1, FHOD1, FKBP15, FLCN, FLI1, FLII, FLNA, FLNC, FMNL1, FN1, FNBP1L, FNIP1, FOXK1, FRMD4B, FRMD8, FRYL, FYB1, G3BP1, G6PD, GAB1, GAB2, GAPT, GART, GAS2L1, GAS7, GATAD2A, GBF1, GC, GCFC2, GCSAML, GDAP1, GDI2, GIGYF2, GIMAP1, GIT1, GIT2, GLCCI1, GMIP, GNL1, GOLGA4, GOLIM4, GOLM1, GORASP2, GP1BA, GP1BB, GPHN, GPS1, GPSM3, GRAMD1A, GRK2, GRK5, GSK3A, GSS, GTF2F1, GTPBP1, GUCY1B1, GYPA, GYPC, H1-10, H1-4, H3C1, H4C1, HABP4, HACD3, HBG1, HBS1L, HCK, HCLS1, HDAC1, HDAC2, HDAC4, HDGF, HDGFL2, HECTD4, HEMGN, HEXIM2, HIRIP3, HMGA1, HMGN1, HNRNPA1, HNRNPA3, HNRNPC, HNRNPH1, HNRNPK, HNRNPU, HNRNPUL2, HP1BP3, HPS5, HS1BP3, HSF1, HSP90AA1, HSP90AB1, HSP90B1, HSPA1A, HSPA4, HSPB1, HSPBP1, HSPH1, HTATSF1, HTT, HUWE1, HYCC2, HYOU1, IGF2R, IGSF6, IKBKG, IKZF1, IL16, IL17RA, ILF3, ILK, INF2, INPP5D, INPPL1, IQGAP1, IQGAP2, IQSEC1, IRAG1, IRAG2, IRAK3, IRF2BP1, IRS2, ITGB1, ITGB3, ITIH2, ITIH4, ITPKB, ITPR1, ITPRID2, ITSN1, ITSN2, IVNS1ABP, IWS1, JCAD, JOSD1, JPT1, JPT2, KALRN, KANK2, KAT6A, KBTBD11, KCTD12, KHNYN, KIAA0930, KIF13B, KIF15, KIF1B, KIF21B, KIF2A, KLC4, KLHL22, KMT2D, KNG1, KRI1, KSR1, KTN1, LAIR1, LAMB1, LAMTOR1, LARP1, LARP1B, LARP4B, LASP1, LAT, LAT2, LCK, LCP1, LCP2, LDLRAP1, LEO1, LGALS3BP, LILRB1, LILRB2, LILRB3, LILRB4, LIMA1, LIMD2, LIME1, LIMS1, LIPE, LMNA, LNPEP, LPAR5, LPIN2, LPP, LPXN, LRBA, LRCH1, LRMDA, LRRC47, LRRC8D, LRRFIP1, LRRFIP2, LRRK2, LSM14A, LSP1, LST1, LTB4R, LTBP1, LYN, LYSMD2, LYST, M6PR, MAGI2, MAP1A, MAP1B, MAP1S, MAP2K2, MAP2K3, MAP3K1, MAP3K2, MAP3K20, MAP3K3, MAP3K4, MAP3K7, MAP3K8, MAP4, MAP4K2, MAP4K4, MAP4K5, MAPK14, MAPKAPK2, MAPRE2, MARCKS, MARCKSL1, MARK2, MARK3, MAST2, MATR3, MAVS, MAX, MBD2, MBP, MCM2, MCMBP, MDC1, MECP2, MEF2D, MEFV, MFAP1, MFAP3L, MFF, MFSD2B, MFSD6, MGLL, MIA2, MIA3, MICAL3, MICALL1, MIER1, MINDY1, MINK1, MMRN1, MNDA, MOB1B, MON1B, MPIG6B, MPP1, MPRIP, MSH3, MSH6, MSL3, MSN, MTDH, MTFR1L, MTM1, MTMR12, MTMR3, MTMR9, MTPN, MTSS1, MTSS2, MYBPC2, MYCBP2, MYCT1, MYH10, MYH9, MYL12B, MYL6, MYLK, MYO18A, MYO1F, MYO9B, N4BP1, NAA10, NAGK, NANS, NAP1L4, NAPG, NBEAL2, NCBP1, NCBP3, NCF2, NCK2, NCKAP5L, NCOA1, NCOA2, NCOR2, NECTIN1, NECTIN2, NEDD1, NEDD9, NEK1, NEK9, NELFA, NELFE, NEMF, NEXN, NF1, NFAM1, NFATC2, NFIA, NFX1, NHERF1, NHSL2, NIBAN1, NIBAN2, NIFK, NIN, NMI, NMT1, NOP56, NR3C1, NRBP1, NRDC, NSFL1C, NUCB1, NUCB2, NUCKS1, NUCLEOLIN, NUFIP2, NUMA1, NUP214, NUP98, OGA, OGFR, OPHN1, OPTN, ORAI1, OSBP, OSBPL3, OSBPL7, OSBPL8, OSTF1, OTUD4, OXSR1, PABIR1, PABIR2, PACS1, PAG1, PAGR1, PAICS, PAK1, PAK2, PALM2AKAP2, PARD3, PARP10, PARP4, PARVB, PATL1, PBXIP1, PCBP2, PCNP, PCNT, PCSK9, PCYT1A, PDCD4, PDCD5, PDHA1, PDIA6, PDLIM1, PDLIM2, PDLIM5, PDLIM7, PDPK1, PDS5B, PDZD8, PEA15, PEAR1, PECAM1, PFDN4, PGAM1, PGK1, PGM1, PGM3, PGRMC1, PGRMC2, PHACTR4, PHF2, PHF8, PHIP, PHRF1, PI4K2A, PI4KB, PICALM, PIEZO1, PIK3AP1, PIK3R6, PIKFYVE, PILRA, PIP4P1, PIP4P2, PITPNM2, PJA2, PKM, PKN1, PKN2, PKP2, PLA2G4A, PLCG2, PLCL2, PLD1, PLEC, PLEKHF2, PLEKHO1, PLEKHO2, PLG, PLXDC2, PML, PNN, PNP, PNPLA6, POGZ, POLR2A, PPBP, PPIG, PPIL4, PPIP5K1, PPIP5K2, PPP1CB, PPP1R10, PPP1R12A, PPP1R12C, PPP1R14A, PPP1R18, PPP1R2, PPP1R7, PPP1R9B, PPP2R5A, PPP6R2, PPP6R3, PRAM1, PRCC, PRDM10, PRDX2, PRDX6, PRG4, PRKAB1, PRKAR1A, PRKAR2A, PRKAR2B, PRKCA, PRKCB, PRKCD, PRKCI, PRKCQ, PRKRA, PROSER2, PRPF3, PRPF38A, PRR12, PRRC2A, PRRC2C, PRUNE2, PSMA3, PSMA5, PSMD2, PSMF1, PSMG1, PSTPIP2, PTGES3, PTK2, PTK2B, PTPN1, PTPN11, PTPN12, PTPN18, PTPN6, PTPN7, PTPRC, PTPRJ, PTTG1IP, PUM2, PURB, PWP1, PXN, PYGO2, PYM1, RAB10, RAB11FIP1, RAB12, RAB27A, RAB2B, RAB44, RAB8A, RABEP1, RABGAP1, RABL6, RAD23A, RAD23B, RALBP1, RALGAPA1, RALGAPA2, RALGPS2, RALY, RANBP1, RANGAP1, RAP1GAP2, RAPGEF2, RASA1, RASA3, RASGRP2, RBBP6, RBM10, RBM14, RBM15, RBM17, RBM25, RBM33, RBM39, RBM6, RBM8A, RBMX, RCN2, RCSD1, REEP4, REPS1, REPS2, RETREG2, RETREG3, RGCC, RGS14, RGS3, RIPK1, RIPOR2, RNF113A, RNF123, RNF169, RNF213, RNF31, RNH1, ROCK1, ROCK2, RPLP0, RPLP2, RPRD2, RPS3, RPS6KA3, RPS6KA4, RPS6KB1, RRAGC, RRBP1, RSF1, RSL1D1, RTN1, RUNX1, S100A9, SAA1, SAFB, SAMD14, SAMHD1, SAMSN1, SAR1A, SART1, SAV1, SCAF1, SCAF11, SCAF4, SCAF8, SCARF1, SCG2, SCIMP, SCYL1, SEC16A, SEC22B, SEC31A, SEC62, SELENBP1, SELP, SELPLG, SEMA4A, SEMA4D, SEPTIN2, SEPTIN5, SERBP1, SERPINA10, SERPIND1, SET, SETD2, SF3A1, SF3B1, SGTA, SH3BP1, SH3BP5L, SH3GLB2, SH3KBP1, SHTN1, SIGLEC10, SIGLEC5, SIGLEC7, SIGLEC9, SIN3A, SIPA1, SIRPA, SIRT1, SIRT2, SKAP1, SKIC2, SKP1, SLA, SLAIN2, SLAMF6, SLC16A1, SLC1A5, SLC29A1, SLC2A1, SLC2A3, SLC2A4, SLC4A1, SLC4A1AP, SLC4A2, SLC9A1, SLC9A9, SLK, SLTM, SLU7, SMAP2, SMARCC2, SMC4, SMIM1, SMTN, SNAP23, SNCA, SND1, SNIP1, SNRK, SNRNP70, SNTB1, SNTB2, SNX11, SNX17, SON, SORT1, SP100, SP110, SP140, SP3, SPAG9, SPARCL1, SPECC1, SPEN, SPN, SPP1, SPP2, SPTA1, SPTAN1, SPTB, SPTBN1, SQSTM1, SRC, SRPK1, SRRM1, SRRM2, SRRT, SRSF1, SRSF11, SRSF2, SRSF6, SRSF9, SSBP1, SSH2, ST13, STAM, STAM2, STAT1, STAT3, STAT5A, STBD1, STIM1, STK10, STK11IP, STK24, STK26, STK3, STK39, STK4, STMN1, STOM, STRIP1, STRIP2, STRN, STRN3, STT3B, STUB1, STX4, STXBP5, SUGT1, SUPT6H, SUSD5, SVIL, SVIP, SYAP1, SYK, SYMPK, SYNE1, SYNJ1, SYNRG, SYTL4, SZRD1, TAB3, TACC1, TACC3, TAF12, TAGLN2, TALDO1, TANK, TAOK1, TAOK3, TBC1D1, TBC1D10A, TBC1D10B, TBC1D2B, TBC1D5, TBC1D9B, TBXA2R, TC2N, TCEA1, TCEAL3, TCOF1, TCP1, TEC, TERF2IP, TEX2, TFEB, TFIP11, TGFB1I1, TGFBI, TGOLN2, TGS1, THEMIS2, THOC1, THOC2, THRAP3, THUMPD1, TJAP1, TJP2, TLE3, TLE4, TLN1, TLN2, TMBIM1, TMCC1, TMCC2, TMEM179B, TMEM237, TMEM40, TMEM94, TMF1, TMOD3, TMPO, TMSB4X, TMX1, TMX4, TNIK, TNPO1, TNRC18, TNS1, TOM1, TOM1L1, TOP2B, TOR1AIP1, TP53BP1, TPD52L2, TPI1, TPM1, TPM4, TPMT, TPR, TRA2B, TRAK2, TRAPPC9, TREML1, TRIM25, TRPC6, TSC1, TSC2, TSC22D3, TSC22D4, TTC7B, TTN, TTR, TUBA1B, TUBA1C, TUBA4A, TXNL1, TYROBP, U2AF2, U2SURP, UBA1, UBA7, UBAC1, UBAP2L, UBASH3B, UBE2O, UBE3C, UBL7, UBR4, UBXN6, UCHL3, UFD1, UIMC1, UNC13D, USO1, USP15, USP24, USP39, USP4, USP47, USP5, USP7, USP8, USP9X, UTP18, VAMP4, VASP, VAV1, VAV3, VCAN, VCL, VCP, VCPIP1, VDAC1, VDAC2, VIM, VIRMA, VPS4B, VPS50, VSIR, VTN, WAC, WAS, WASHC2A, WASHC2C, WDFY3, WDR37, WDR44, WDR77, WDR81, WIPF1, WIPI2, WNK1, WRAP53, WRNIP1, XPC, XRN2, YBX1, YTHDF3, YWHAB, YWHAE, YWHAH, YWHAQ, YWHAZ, YY1, ZBTB7A, ZC3H11B, ZC3H12C, ZC3H14, ZC3H15, ZC3H18, ZC3H4, ZC3HAV1, ZC3HC1, ZCCHC8, ZDHHC14, ZDHHC5, ZFY, ZFYVE19, ZMYND8, ZNF185, ZNF22, ZNF316, ZNF318, ZNF687, ZNF740, ZNRF2, ZRANB2, ZYX, ZZEF1
Column: 12014_2024_9457_MOESM2_ESM.xlsx-Table_S7-Unnamed_1

Paper: PMC10882830
